Source: Rummagene, which extracts columns of genes from supplementary tables. Genes are given as human symbols even where the study used another organism, and not in the table's order.

Genes (5): IGFBP1 INHA INHBA INHBB PRL
Column: 10815_2023_2762_MOESM1_ESM.docx-1-Gene_Name
Caption: The Medical Ethics Committee of Nanjing Drum Tower Hospital approved this study (No. 20**1**)  Supplementary file1 (DOCX 2978 KB)

Paper: PMC10239411
